Source: Rummagene, which extracts columns of genes from supplementary tables. Genes are given as human symbols even where the study used another organism, and not in the table's order.

Genes (4): GABARAP GABARAPL2 GABARAPL1 ATG14
Column: mmc9.pdf-1-Unnamed_0

Genes (1525): CORO1C PYM1 AATF NOLC1 PITPNB GIGYF2 WDR43 PFAS STUB1 RPL35A DOCK7 PRPSAP1 IFI16 IPO4 RPS23 RTCB MPHOSPH10 SEC22B ROCK2 SRP68 SUZ12 NOP53 LSG1 RHOG PCBP2 HNRNPA3 ZCCHC8 TPI1 PKP1 COPE RPL11 CDSN SRP14 PTBP3 RAB21 SPATS2 CPNE3 UGP2 FARSB SKIC3 RBM25 RPF2 PSMA7 DDX3X RRAS2 WARS1 AHSG ZC3H11A NMD3 CTNNBL1 HLTF SEC24B HSPH1 PPP2R5A CCAR2 CYB5R3 GMPPB PHF8 DRG1 XPO1 RPL7L1 SNU13 RPTOR PHKB CLUH EIF2S3 PDIA6 PC IGF2BP3 LGALS1 PSME1 CAPNS1 DNMT1 BZW2 PABPC5 ATXN2 SPTAN1 SFPQ EEF1D PFN1 UTP3 H3C15 ETF1 GMPS POLR1A ACSL4 MYL6 POLR2A DCD RPS16 LPCAT1 CSRP1 THOC5 NMT1 PSMA4 IDE RPL34 RPSA RAB10 CRNKL1 CTNND1 POLR1C AKAP17A ARHGEF2 TRAPPC5 CDC16 EIF3I TRMT1L CPSF6 JMY SENP3 CDK9 GLMN SKIC2 TES PCK2 FAM3C BMS1 ARPC3 CARS1 CBR1 LMNB2 DUSP8 GBF1 H2AC18 POLR1B SNRPD2 PRIM2 TOMM70 LIMA1 MAP7 TCP1 UTP14A S100P BIRC6 LRRFIP1 RRP36 SLC7A5 FKBP3 GNPNAT1 RBX1 EIF2AK2 HPD AQR DHX38 PGAM5 SND1 RPS3 PHB1 TXLNA ACP1 RCN1 KRT78 AP1S1 PPAN MRM3 PAICS SP1 DNAJC2 RFC2 UBAP2L PRPF19 RPL29 RPL4 EIF4G2 TPD52L2 PPP1R13L PRDX1 GPATCH4 GNB1 FLII G3BP1 CKAP5 MARCKS BZW1 SCYL2 RPS29 WDR18 KPNA2 RPS15 DDX4 FUBP3 FEN1 RPL10 SUGP2 DHX57 CCDC124 RPL36A ARFGEF2 HTATIP2 ZC3H14 CNOT1 HNRNPA0 MOV10 RFC1 HNRNPH1 SUGT1 AZGP1 NFIA DIMT1 RPL15 PPIB APEX1 SCFD1 EIF2S1 FKBP4 NUP133 CCT5 TUBB2A LDHB RPN1 CAD EPRS1 UBA1 LARP1 RPL14 NUCB2 DDX55 DDB1 SEC24C THOC6 SRSF9 ANXA6 MAT2B SURF4 HSPB1 WDR36 OGT BCLAF1 RUVBL2 BOP1 USP9X SAR1A KIF2A PLRG1 RPL5 EXOSC3 RRP1 WDR33 FUS NONO POLR2B S100A4 XPOT FMR1 RRP8 MTHFD1 RAB7A GLYR1 TCEA1 NUDC YARS1 RPS24 TTI2 NSUN2 RANBP2 PTGES3 KRT14 USP7 CCDC59 AMPD2 ADRM1 LLPH LAS1L SIN3A ZC2HC1A PICALM TXN LIG3 YTHDC2 RPS3A RRP1B RAB35 ERP44 ACAT2 SUPV3L1 KRR1 ZW10 IMPDH1 PPIA RAD50 KPLCE ERH ARCN1 ACTN4 SMC4 PTP4A1 AARS1 LSM14A EIF3E SRPRB ACTL8 CCT4 LARP4 PRKDC DCTN4 MCMBP RPS17 PSMA3 FASN CAPZB TBC1D15 NPM1 CCDC137 ZNF207 ATXN2L EFTUD2 ACTR1A ATP6V1B2 FLG2 SMC1A CUL2 REEP5 SUB1 SMARCC1 EIF4B DAP3 MRPL11 PABPC4 COPS7A NOL10 HADHB PARD3 GRHPR MAGED2 RPS26 POLR1D CHTOP METAP2 CCN1 CCNT1 PSMA5 TFRC ISY1 NPEPL1 XRN2 HNRNPA1 GART CUL4B YWHAH SMC3 C19orf53 CDC42 BAG6 EEF1E1 FHOD1 MARS1 IDH3A EIF3C ASCC2 DIS3 DHX8 TAF6 NCBP2 CSN1S1 RBFOX2 REXO4 MTDH PSMB2 KRT18 PSMA2 WASHC5 HNRNPH3 RUVBL1 RPS28 SERPINH1 DHX15 PSMA6 EPPK1 CCT7 EIF5B COPS8 CYFIP1 SPTBN1 ZNF326 EIF2S2 ANKRD17 RAN ILF2 PLP2 UTP20 LRRC47 NOP56 SAFB LRPPRC PSMB7 SF3A2 DDX28 YBX1 TOE1 RALY USP10 RPA1 RBM22 RAB34 CDK1 PRRC2C ATP1A1 EEF2 TPP2 VPS35 CALML5 HDAC1 HP1BP3 HGH1 INTS13 FDPS SORD CDC23 SPDEF GATAD2B ARPC4 MKI67 CDC73 CPS1 PSME3 LARS1 RNPS1 RPL13A PPP1CC NCKAP1 MYO18A SHROOM3 GAPDH TPD52 GPI PPM1G EML4 DIP2B MTCL1 SF3A3 DHX36 SF3B1 TWF1 NME1 RAB1A UNC45A KRT17 ATP2A2 ZC3H15 ZNHIT2 EIF4H SDC1 NLE1 FTSJ3 TUBA1B U2AF2 RBBP6 APEH S100A16 UMPS SUMO1 ARF4 ALDH7A1 GEMIN2 ASNS EIF4G1 NCAPD3 BAIAP2L1 PPP1R10 NUFIP2 RCC1 COPS5 ANAPC7 EEF1G CCT3 SLC25A6 ADAR TBL2 TRMT1 RPL23A EIF5A PLS3 TXNL1 SRSF5 DNAJB1 TNPO1 UBA52 ACTR1B ANAPC5 PELP1 SMARCB1 ABCF2 RBMXL1 GAR1 TUBB RACK1 TMED2 TGFBR1 SNRNP40 ALYREF ARF5 PSMD12 KIF20A EXOSC4 DNAAF5 PSMC1 MPHOSPH8 DDX21 PDCD11 ABCG2 EIF4A1 DNM2 CCAR1 BCAP31 SMARCE1 MAGOHB PNN RANBP9 YWHAB DDX56 FLNA RPP30 RPL36 GTPBP4 WDR77 ABCE1 PAK4 NAA50 USP5 KRT1 MCM6 ELOA PPP1CB FBLL1 DDX54 SLC3A2 TSR1 NUP214 DCTN2 PSMC4 RPL18A MCM2 PLEC KLHDC4 SBDS PES1 PSMC5 KIF4A MTA2 CACYBP RPRD1B TOMM34 TAGLN2 POLR2H RFC5 DCAF7 TFG DEK PDCD6 FLOT1 TPD52L1 ACACB PAFAH1B1 PRPF40A SRP54 C1orf35 GNE LTV1 MCM3 NUP85 EIF4E RALA PGK1 RPS27L TUBB4A TRIM25 DDX5 TFIP11 PWP2 HSP90AB1 INCENP TTI1 DERA CAPZA1 NAT10 SLC38A2 RBM26 TUBAL3 XAB2 EIF3M RTCA RPS2 BAG1 MYH9 SF3B6 YTHDF1 RBM17 BYSL PDIA3 PATL1 PAK1IP1 SNW1 TLN1 SF3B2 DNAJA1 PPFIA1 AHCY ACLY NAPA G3BP2 SYNCRIP APEX2 GNL3 EML3 BUB3 DDX46 KRI1 FARSA LMO7 EDF1 RPS13 MRPL16 LSM4 IPO8 EEF1A1 NOL7 RAP1B API5 CLIC1 TRA2B RBM27 CORO1B RSL1D1 POLR3B WBP11 ACTR2 PPIH GMPR2 HBS1L RPA2 SSB SCAF1 RPL12 RPL37 SEC23A KRT7 LSM12 IARS1 RIOK2 HSPA4 GTF2B HNRNPD RBM34 SEC13 GALNT2 RAB5A RAD21 UFD1 GET3 RACGAP1 BRIX1 ACADM NOB1 PELO PHB2 CD2BP2 KHDRBS1 PYGL SCAMP3 EIF3K CTH RPL23 SNRPD1 TMPO YBX3 ACTR3 PSMD2 ALDH3A2 TPX2 RPL10A RAVER1 RPS8 NUP50 EIF4A2 RBM15 MYBBP1A RTN4 AP3S1 MAT2A RPS14 SPATS2L SRPK2 PRMT5 VPS13C SARNP YTHDF3 STAU1 IGF2BP1 PSMB1 LUC7L PSMD1 IGF2BP2 NUP155 CSN2 ERLIN2 SEC31A CLASP1 SRP19 DHX33 OXCT1 SLC25A11 ZNF598 PDCD10 GNB4 DPYSL2 DPM1 DDX1 THOC2 FAF1 RPRD2 DSP EIF2B1 TUBG1 CUL4A MORF4L2 GET4 RPL27A COPB2 SPECC1 EIF3D RPL22L1 KRT9 PCBP1 GMPPA IPO5 COPS4 SEPTIN9 SNRNP200 VCP ARPC1A RPL26L1 RPLP1 STXBP1 RPL7A POLR2E CPSF3 DNAJB6 ELAC2 FUBP1 RAB2A NKRF RPL36AL RRP15 EDC4 ARPC5L PGRMC2 MRE11 NUP93 ANKFY1 YWHAE ACIN1 LRRC59 STAU2 PSMD14 KRT10 GYG1 PRIM1 RPS5 U2AF1 GTF3C2 ACAT1 WDHD1 RPS10 PSMB5 PRPSAP2 PPP2R1B LMAN2 MYH10 RAB6D LUC7L3 EEF1B2 NPM3 HNRNPA2B1 CAND1 RPL19 H1-4 TUBB6 FXR2 VIM ARMC6 KRT6C TUBA4A NUP160 LANCL1 SETD3 NHP2 NARS1 KPNA6 FAM120A RPL22 CDC37 LARP4B ACAA2 XRCC6 FRG1 DDX19A TMED9 CPSF7 KRT5 WARS2 HSPA8 EIF3B PYCR1 PSMG1 DNAJC9 PSIP1 DDX41 TRIM28 NUP210 SMC2 PPID USP14 ANKZF1 VPS18 SUPT16H SNRPA1 TARS1 ASCC3 CD99 SNX2 SURF6 CANX HNRNPUL2 PSMA1 DDX42 PRDX4 DSC1 HSD17B4 DARS1 SLIRP IQGAP3 TLE3 ANKS1B ABI1 RPS12 CDC40 BUD23 TBL3 RHEB RPL9 ALDOA RNH1 SRSF6 EXOSC6 CTNNA1 TCOF1 SAP18 NRAS PPP1R12A HMOX2 NSA2 PARP1 UBL5 INF2 RRBP1 ANKHD1 COIL FLNB PRMT1 VAPB CBX8 ALDH16A1 SRSF1 TUBGCP2 POP1 NAA15 GNAI3 NEMF RBMX EIF2D ALDOC DKC1 SSR1 EZR RPL38 WASF2 PABPN1 PRDX6 NUP107 PSMD4 IQGAP1 EIF5 CSTF3 COPB1 PPP1CA SLX9 RPL35 RPL26 NOL6 NOC4L PKM RDX LIMS1 UHRF1 ILF3 POR RPS9 DSG1 COPG2 RIOK1 RIMOC1 EXOSC10 NIPSNAP1 GEMIN4 EWSR1 KLC1 KIF2C NAA10 LMAN1 EIF2B2 HNRNPF RPL3 SARS1 COPS6 ITGB1 CTSZ CMAS NXF1 DMAP1 PUF60 TMED7 BAZ1B EIF2B3 HRNR NVL AHNAK COPS2 QTRT2 RAB6A CHERP MYOF NOP14 RAB1B CFL1 USO1 SPAG5 VDAC2 SART3 RECQL SNRPA UCHL5 BCAS2 PDHA1 TNPO2 CALR PFDN2 PDS5B ELAVL1 PEG10 PRPF31 NUCLEOLIN PLAA NCAPG TRIM26 GPS1 NCAPH BAG2 AIMP2 FH EBNA1BP2 GFPT1 TALDO1 MAP1S AKAP8 PACSIN3 CLINT1 ALB PAPSS2 TUBGCP3 ADNP CHD4 H2AC21 NELFB CDC5L CDCA8 PSMD5 TOMM40 NPLOC4 ACTN1 SMARCA4 HYOU1 YWHAQ SLC2A1 SCYL1 RRM1 MDH1 NOC2L SLC16A1 OTUD4 NIFK DDX20 COPA SNRPD3 KIF11 ARHGEF7 CAPRIN1 ATP5F1B AP3B1 STRBP ARHGAP17 BSG ANXA4 ERP29 GATAD2A CHTF18 GARS1 JUNB DNAJC21 HELLS SEPTIN2 KIF22 EIF3F GNG12 SSR3 HNRNPU HERC1 UPF2 MSI2 U2SURP MDC1 EIF3J CCT6A TEX10 PHKG2 RPS19BP1 PUM2 MED19 NSF EIF3L RBM28 C19orf47 DDX23 POLR2C BASP1 SPCS2 ANKRD28 CYB5B GPD1L RRS1 MMS19 ACACA RFC4 GNL2 NGDN SQSTM1 EXOSC9 ZFC3H1 VARS1 SEC61A1 RPL7 SEPTIN7 LYAR CCT8 AIMP1 UTP18 AP2M1 DNTTIP2 UBE2M RBM5 SNRNP70 PARVA PABPC1 POLA1 GSPT1 KIF5B HARS1 HDLBP UBR4 NUSAP1 POLDIP3 RPL8 WRNIP1 PHF10 TFAP2A TCERG1 AP1B1 SF3A1 PA2G4 MRPS22 PSMD3 SRGAP2 TUBB4B KRT16 AP3M1 LMNA TLN2 TOP1MT OSTF1 CAPZA2 H4C1 PRP4K DIDO1 BRAT1 G6PD STIP1 HNRNPDL TBL1XR1 PRPF3 TIMM44 PHF5A NUP88 PRRC2A PCNA RPS20 RANGAP1 PFKP RBM14 C8orf33 RPLP0 EIF3A XRCC1 ANXA1 OTUD6B AGL TGOLN2 TXNDC9 RPL24 GDA TRIM33 RPS7 HADHA SLC1A5 EPB41L2 CEBPZ RHOA ZNF638 SMU1 HSP90B1 LMNB1 ATP5F1A WDR3 CIRBP GOLPH3 RPS21 PRPS2 GYS1 SRP9 ABCF1 RPP38 HLA-A RPL27 PRKAR2A DECR1 VPS26A UGDH TARDBP PTGR1 ZNF622 BTF3 DDX10 MACROH2A1 EIF2B4 LUC7L2 NUDT21 RBBP7 RBM42 MYCBP RBM4 PGM1 NCBP1 RAB5C RPS6 IMPDH2 RARS1 HNRNPR USP39 KIFC1 SH3PXD2B EIF6 ASPH RPAP3 NCAPD2 ACTB ECPAS STK26 THOC1 PAF1 RPLP2 FMNL1 SHMT1 FAU LSM14B CKAP2 ADSL FAM114A2 NAP1L4 TCF25 PSMD7 ZC3H18 PPP2R1A RPL17 PDIA4 PRPF6 LARP7 PSMB6 PIK3C3 PDE12 RTN3 RPL37A PGD DCAF1 KPNA1 RABL3 ANXA11 EMG1 GLRX3 EIF2A TIA1 OSBPL10 MBD2 CKAP4 PYGB PSMD6 NOP2 NOP58 KTN1 MTREX RPL18 AKAP8L DYNC1LI1 MSN PHF6 DNAJC7 PARK7 PPFIBP1 SART1 ARHGDIA SEC23B AP3D1 PURA ESYT1 PRDX2 RAP1A DHX29 ZFR TIAL1 AP1M1 YWHAG ARPC1B VCL UBQLN2 QARS1 AP3S2 HTATSF1 ATP2B1 PSMD13 IDH1 CCPG1 MYO1C CCT2 SYMPK HNRNPAB RPL32 MAP4 PDHB H1-5 CSN3 EIF2B5 RPL31 RPS19 ZC3H13 SRRM2 KPNA3 SRRT SF3B4 DNM1L PSMC3 DHX9 SKIC8 PPP6R3 VAPA CDC27 CTDSPL2 TBCD MCM4 VPS16 HNRNPM WDR11 CHLSN RRP12 GALK1 GTPBP1 KRT6A THRAP3 DRAP1 SRPK1 RPL21 GTF3C5 RPL30 TKT KPNA4 NSUN5 MATR3 PNO1 CSE1L P4HB TOP2A RPN2 SNRPB2 KPNB1 TOP1 PDS5A PRSS56 PKN2 TUFM CAP1 SLTM TSLIG3B GTF2I TSLIG3A IMP3 NFIB GEMIN5 MIF PKP3 SKP1 FBL UIMC1 SSRP1 SPART NUP98 SCNM1 ATP6V1A PDCD6IP RPS25 PRPF4 ALDH9A1 PHGDH DNAJB11 FKBP5 RFC3 MCM5 HECTD3 DIAPH1 OLA1 THOC7 PDCD4 ATP5PO RTRAF PACSIN2 IK COPZ1 XPO5 DDX39A DDX39B RAB14 ARFGAP1 CEP170 PPHLN1 RAB13 HNRNPC PRPS1 HMGB3 VAT1 CAMSAP3 RBM10 POP7 GRWD1 CDC42EP1 DNAJA2 NUMA1 NUP35 MPHOSPH9 TAF15 A2M CHAF1B USP16 HSPA9 H1-2 TTLL12 XRCC5 GIT1 RPL28 EIF3H COPG1 BUD31 POLR1E NOL12 ANXA2 PRRC2B L1CAM UPF3B SMARCA5 MSH2 MSH3 MTA3 DYNC1I2 CNP PSMC6 RBBP4 SRSF7 RAB3GAP2 PFKL COPS3 WASHC4 EIF3G DDX17 ARPC2 POF1B PFKM VDAC1 SRRM1 DDX47 RPS4X SF3B3 SNRPE RPS18 SRSF3 MSH6 ZBED1 RBM8A SMS RBM39 KIF23 NELFA ELP1 CLTC RPS15A DDX6 JUP PTBP1 GANAB HUWE1 MYO1E EIF4A3 YWHAZ NAP1L1 NME2 SON UBA2 TMED10 HSPA14 DYNC1H1 IFRD1 SMCHD1 UPF1 NUP153 DDX27 SLC25A5 NUP205 DDX24 CTPS1 HSPD1 DHX30 SSR4 AIFM2 MCM7 VIRMA CMSS1 SEC16A POLD1 SHMT2 EXOSC8 KARS1 RFX5 CUL1 GCN1 PSMC2 PUM1 HNRNPK NOP16 PSMB3 SRP72 RPL6 POLR1G SHOC2 PSMD8 CUL3 SF1 RPS11 KRT8 GPN1 DCTN1 ENO1 ATP5F1C TMX1 SRPRA CWC25 NUP37 H1-10 DNAAF4 MRTO4 YTHDF2 HDAC2 THUMPD3 FXR1 HNRNPUL1 PRKRA IMPA2 RPP14 RPL13 AP1G1 RAC1 METTL13 PPA1 SET APRT SDAD1 HSP90AA1 HNRNPL SERBP1 NTPCR CBS CKMT1A HNRNPH2 IPO7 DDX50 SLC25A3 DDX18 DHX16 LDHA AP2B1 TRIP13 TMED4 ASS1 RPS27 RAB8A KRT2 TMEM109 PRPF8 ZC3HAV1 SEC23IP PSMD11 HSPA5
Column: mmc10.xlsx-Figure_4_data_table-Unnamed_2

Genes (35): MYOF PEG10 CHTF18 FTSJ3 SQSTM1 SAFB CAD PRRC2B SF3B3 SF3B1 TLN2 GALNT2 POP1 LIMA1 PRPF6 PACSIN2 LTV1 DNAJC21 TMX1 EMG1 ACSL4 DDX55 IGF2BP2 ATP1A1 RBM8A ARFGEF2 IFI16 ANKFY1 MTDH NSUN2 NFIA STAU2 ASPH NUP210 MSH3
Column: mmc10.xlsx-LIR_GIR_summary-Unnamed_3

Paper: PMC11607642
